Paper: PMC8461170
Gene lists read by software from the paper's tables and supplementary files (Rummagene). Names were converted to human gene symbols, whatever the organism studied; row order is not kept.

Column: fonc-11-697227.nxml--Receptor_protein
Caption: than −9.0 kcal/mol, particularly one with the lowest free binding energy of −10.6 kcal/mol (**Table 1**)  Molecular docking with free energy −9.0 kcal/mol and below as the high affinity standard screened out seven optimal binding proteinsAPNAKT1NOS3SPHK1TGFAEPHB4ITAV
Genes (6): AKT1, ANPEP, EPHB4, NOS3, SPHK1, TGFA
